Paper: PMC8674658
Source: Rummagene, which extracts columns of genes from supplementary tables. Genes are given as human symbols even where the study used another organism, and not in the table's order.

Column: Table2.XLSX-diffGRG-ID
Caption: Click here for additional data file
Genes (63): SDHC, FBP2, ACTN3, ALDH2, HS6ST2, ADH1A, ADH6, G6PC2, CLDN3, NANP, CENPA, TREX1, PFKFB1, ENO3, COL5A1, SOX9, EFNA3, CHST4, ADH1C, BIK, LDHAL6B, HMMR, HTR2A, GLRX, GCKR, PMM2, ADH1B, HKDC1, CBFA2T3, CDK1, SDC3, GPD1, KIF20A, ELF3, DEPDC1, ZBTB20, ALDH3B2, MYOG, MIOX, ABCB6, KDELR3, PDK3, CYB5A, MLXIPL, ESRRB, ADORA2B, LHX9, NDST3, PRKAG3, PRKAA2, CHST2, ADH7, P2RX7, PKP2, PCK1, TGFA, CHST6, AURKA, IGF1, GYS2, ADH4, PGAM2, SDC1

Column: Table1.XLSX-GRG-ID
Caption: Click here for additional data file
Genes (323): ME1, LHX9, PC, SLC25A10, CHPF2, CHST6, HDLBP, PDK3, ADH4, STMN1, NUP98, PMM2, AURKA, NUP62, PYGL, GFUS, COG2, PGP, PDHB, DCN, ALDH3A1, CHST4, NUP43, ENO3, TPST1, PGM2, STC1, COL5A1, SPAG4, PLOD2, SEH1L, MIF, NUP42, NCOR1, GPD1, POLR3K, ALDH2, FKBP4, PFKFB2, CLN6, RARS1, CHST12, PDHA2, CHPF, PPARGC1A, PHKA2, ARTN, HS6ST2, VEGFA, GNPDA1, B4GALT7, ANG, GPR87, HAX1, MET, NDST3, FUT8, SOX9, GALK2, PFKFB3, NUP85, GFPT1, PAXIP1, PGAM1, GLRX, GCKR, PFKM, GOT2, G6PC2, PRXL2C, LCT, GALE, ALDH7A1, ESRRB, PFKL, GPC4, PFKFB4, LDHA, AAAS, COPB2, ADH5, AKR1A1, MXI1, GALK1, PGAM2, PGK2, PKLR, NUP188, NUP205, NUP210, ADH7, ISG20, GAPDH, XYLT2, PRKAG3, ALDH3B2, INSR, ALDOB, JMJD8, IGFBP3, HOMER1, NSDHL, ALDH1B1, IDUA, ACSS1, ENO1, SLC25A13, TKTL1, ME2, HKDC1, NUP153, MERTK, LDHB, TPR, ANGPTL4, GYS2, MPI, CACNA1H, B3GNT3, POM121, ACTN3, PCK1, LDHAL6A, P4HA1, CASP6, EGLN3, KIF20A, CAPN5, SAP30, HS2ST1, PKP2, ALDH3B1, SEC13, PPP2R1A, PSMC4, PRKACG, GMPPA, NUP214, PFKP, CHST2, PKM, QSOX1, GPC1, PCK2, PRKACA, ALG1, GPC3, P2RX7, LDHC, VLDLR, AGL, VCAN, NUP54, GAL3ST1, B4GALT4, B3GAT1, OGT, ZBTB7A, PRPS1, CLDN9, SLC16A3, NUP93, ALDH1A3, MYOG, GAPDHS, NUP37, INS, ZBTB20, DPYSL4, ZNF292, ADH6, CENPA, RAE1, ALDOA, TGFBI, PGK1, BPGM, ADH1A, TREX1, B3GAT3, TPBG, ERO1A, NASP, PYGB, ARNT, ACSS2, ABCB6, ADH1B, ALDOC, TALDO1, ECD, HIF1A, BIK, PRKAA1, AK3, PLOD1, IRS2, OGDH, GYS1, NUP160, HK1, GMPPB, ARPP19, ADORA2B, IL13RA1, LDHAL6B, IDH1, FBP1, POM121C, EFNA3, PPP2R1B, PDHA1, IGF1, B4GALT2, PRKACB, DLD, CD44, EXT2, OGDHL, NDC1, PPIA, GLCE, STC2, ALDH9A1, MDH1, SDHC, PRKAG1, STAT3, EXT1, TFF3, SRD5A3, RBCK1, UGP2, CXCR4, ALDH3A2, GNE, AK4, PRKAG2, HSPA5, PGAM4, KIF2A, SLC37A4, CDK1, SDC1, HTR2A, GUSB, SDC2, NUP155, GALM, PPP2CB, CTH, KDELR3, GCK, DSC2, NDUFV3, GCLC, LHPP, HK2, PFKFB1, EIF6, NT5E, DHTKD1, PGM2L1, GOT1, ELF3, NUP50, FBP2, ANKZF1, ADH1C, MLXIPL, GNPDA2, NUP107, SDC3, P4HA2, SOD1, MDH2, DLAT, PPARA, RRAGD, NUP88, MIOX, HDAC4, TXN, CBFA2T3, PAM, NUP58, SLC35A3, NUP35, TIGAR, AGRN, NUP133, B4GALT1, PPP2CA, DEPDC1, CITED2, HMMR, GPI, TGFA, BPNT1, HK3, B3GALT6, PRKAA2, FAM162A, PPP2R5D, EGFR, TPI1, PPFIA4, RPE, DDIT4, ENO4, CLDN3, G6PC1, G6PD, IER3, ADPGK, CHST1, PGM1, NANP, ENO2, CYB5A, ENTPD5, RANBP2, MED24
